Paper: PMC11408116
Gene lists read by software from the paper's tables and supplementary files (Rummagene). Names were converted to human gene symbols, whatever the organism studied; row order is not kept.

Column: v1.xml-Table_1-Gene
Genes (25): NF2, WDR45, AKT1, GNAS, TP53, ASXL3, SCN1A, STAT3, MTOR, UBA1, DNMT3A, EPAS1, GNAQ, FGFR3, PIK3CA, PCDH19, IDH1, NF1, FGFR1, CREBBP, COL4A5, MYH3, GJB2, NSD1, MECP2
